Paper: PMC10135590
Source: Rummagene, which extracts columns of genes from supplementary tables. Genes are given as human symbols even where the study used another organism, and not in the table's order.

Column: bioengineering-10-00423.nxml--Gene_ID
Caption: reproductive functions and ovarian cancer progression, which have been summarized in Table 1 and **Table 2**  The list of proteins among the 295 identified human fallopian tube epithelial (hFTE) sEV proteins with known functions in cancer progression and developmentCD44RANITGB1S100A6VCANPOSTNRHOsTGFBIALDH1A1LAMP2RAP1BRAP1AFN1
Genes (12): ALDH1A1 CD44 FN1 ITGB1 LAMP2 POSTN RAN RAP1A RAP1B S100A6 TGFBI VCAN
